Paper: PMC7654612
Source: Rummagene, which extracts columns of genes from supplementary tables. Genes are given as human symbols even where the study used another organism, and not in the table's order.

Column: 12885_2020_Article_7532.nxml--IRG1
Caption: obtained by IMMPORT, the genes in the transcriptome data were searched in turn, and **1**  List of immune-related genes for constructing prognostic modelsBST2PTGS2ARG2IL17RBNR3C2TNFRSF11AHNF4GSTC2GRPINHBBIL7PDGFCLCKPRKCQ
Genes (16): ABCC4, APOD, ARG2, C5AR1, CCL4, CCR7, CD86, CXCL14, GNAI1, IL10RA, INHBB, RBP1, RBP7, RORC, STC2, TNFRSF11A

Column: 12885_2020_Article_7532.nxml--IRG2
Genes (14): ARG2, BST2, GRP, HNF4G, IL17RB, IL7, INHBB, LCK, NR3C2, PDGFC, PRKCQ, PTGS2, STC2, TNFRSF11A
